Source: Rummagene, which extracts columns of genes from supplementary tables. Genes are given as human symbols even where the study used another organism, and not in the table's order.

Genes (7): IL18, NEK7, NLRP3, GSDMA, GAPDH, GSDME, BCL2
Column: v1.xml-Table_4-Gene

Paper: PMC13661366
